Paper: PMC9130458
Source: Rummagene, which extracts columns of genes from supplementary tables. Genes are given as human symbols even where the study used another organism, and not in the table's order.

Column: Table_1.xls-Sheet1-Gene_name
Caption: identified 111 lysine-ubiquitinated sites totally between SCAs and FCAs (score>40, p>0.05 and fold change>1.5, **Supplementary Table 1**)  Click here for additional data file
Genes (94): PSMC3, PRPF8, HSD17B7, MIA2, BET1L, ATP7A, CLPTM1, ATP6AP1, PFN1, TMT1A, HAT1, RER1, ATP2A2, MYO6, PRDX2, PSMC6, MAP1B, ABHD16A, RAD23B, SERPINB1, USP24, RHOA, USP9X, EGFR, PRPF19, NUP188, SLC27A2, RPLP0, ITCH, SVOP, OPTN, PLSCR1, SEC23IP, PRPF6, EPB41, SFPQ, SNAP25, CLTC, ELAPOR1, SEPTIN7, UCHL5, VTI1B, TOM1L2, MTX1, ITGB3, CA1, AP2S1, UBQLN2, SYT5, SDCBP, TECR, NSF, KCNMA1, PEG10, USP7, ANTXR1, DNAJB2, MATR3, H2BC21, NPDC1, CAMK2G, FTH1, SLC2A1, VAMP5, CYB561, ITGB1, IPO5, TP53I11, YWHAE, PRKAR1A, S100A11, GNAO1, LMNB1, ENTPD1, TCAF1, ABHD2, RPS27A, NAA15, CADM3, SLC29A1, ZNF638, SPTA1, RAD23A, WRNIP1, ERGIC3, PIP5K1A, SEC61A1, DYNC1H1, PRAF2, CHGB, NUP93, JAK1, CTNNB1, DCAKD

Column: Table_4.xls-overlap-4-Unnamed_1
Caption: also used for the pathway enrichment of the ubiquitinated proteins ( Figure 5B and **Supplementary Table 4**)  Click here for additional data file
Genes (95): CAMK2G, PFN1, H2BC21, RHOA, SNAP25, PSMC3, PRPF19, PRPF6, ITCH, ATP2A2, PRPF8, PRAF2, DNAJB2, CLPTM1, SLC27A2, MIA2, PRKAR1A, EPB41, PRDX2, NAA15, WRNIP1, MYO6, HSD17B7, MAP1B, ITGB3, CA1, NUP188, ZNF638, KCNMA1, MTX1, USP9X, TP53I11, GNAO1, TMT1A, SEC23IP, RER1, RPLP0, TCAF1, DCAKD, UCHL5, SEC61A1, ATP6AP1, DYNC1H1, ANTXR1, SYT5, PLSCR1, SFPQ, MATR3, SEPTIN7, PEG10, SDCBP, PIP5K1A, S100A11, TOM1L2, ELAPOR1, SLC2A1, USP7, YWHAE, NPDC1, ATP7A, VAMP5, CYB561, OPTN, JAK1, FUT1, PSMC6, NUP93, RAD23A, ENTPD1, VTI1B, CHGB, FTH1, AP2S1, CLTC, USP24, ABHD2, CADM3, UBQLN2, ABHD16A, CTNNB1, SPTA1, ERGIC3, IPO5, RPS27A, SLC29A1, BET1L, LMNB1, SERPINB1, SVOP, NSF, RAD23B, HAT1, EGFR, ITGB1, TECR

Column: fendo-13-863017.nxml--Gene_name
Caption: PRKAR1A. The combined score of POMC and ATP7A was 0.726 (high confidence, interaction score>0.7, **Table 2**)  Proteins interacted with POMCGNAO1ATP7AATP6AP1CHGBPRKAR1A
Genes (6): ERGIC3, EGFR, RER1, CLTC, ATP7A, AP2S1

Column: fendo-13-863017.nxml--node2
Caption: PRKAR1A. The combined score of POMC and ATP7A was 0.726 (high confidence, interaction score>0.7, **Table 2**)  Proteins interacted with POMCGNAO1ATP7AATP6AP1CHGBPRKAR1A
Genes (5): GNAO1, ATP7A, CHGB, ATP6AP1, PRKAR1A

Column: Table_5.xls-prediction-Gene_Symbol_E3
Caption: 38 E3 ligases were predicted to promote the ubiquitination of ATP7A ( **Supplemental Table 5**)  Click here for additional data file
Genes (38): MARCHF3, OSTM1, RC3H2, PML, SALL1, CBL, AURKA, PRKN, MARCHF11, RLIM, RBSN, RC3H1, TOPORS, MUL1, MARCHF1, MARCHF7, MNAT1, ZNRF2, MYCBP2, RFFL, RCHY1, RBX1, BARD1, MIB2, RFWD3, NEURL1, SYVN1, SYTL4, GZF1, LITAF, ZMYND8, MID2, MARCHF8, ZEB2, NFX1, HLTF, MGRN1, NSMCE2
